Paper: PMC9000936
Gene lists read by software from the paper's tables and supplementary files (Rummagene). Names were converted to human gene symbols, whatever the organism studied; row order is not kept.

Column: MGG3-10-e1899-s002.xlsx-P11-Unnamed_1
Caption: The list of all variants which were considered during WES analysis is shown in **File S1**  File S1  Click here for additional data file
Genes (20): ATF4, ATP8B1, CCKAR, CDCA7L, DKC1, MSANTD1, NHLRC3, PALM3, PIK3R4, PRKG2, SCN8A, SDF4, SEMA6B, SERPING1, SPICE1, TPP2, TSPAN3, TTN, ZDHHC9, ZNF385A

Column: MGG3-10-e1899-s002.xlsx-P12-Unnamed_1
Caption: The list of all variants which were considered during WES analysis is shown in **File S1**  File S1  Click here for additional data file
Genes (23): ARHGAP23, BRS3, CLSPN, EPHA2, F7, GRK6, GTPBP6, INTS4, KLHL7, MROH1, NHLRC3, PDE4D, PLEKHA7, PTS, RBM3, RNF157, SHOC1, SUGT1, TBL3, TSPAN6, TTN, UPRT, WDR45

Column: MGG3-10-e1899-s002.xlsx-P13-Unnamed_1
Caption: The list of all variants which were considered during WES analysis is shown in **File S1**  File S1  Click here for additional data file
Genes (20): ADCY4, ERCC4, GGACT, ICE2, LMNA, LRRC37B, LYSMD2, MEIS1, MPHOSPH10, MUC5AC, NHLRC2, NHLRC3, OR12D2, PCSK6, PDPN, STAR, TAMM41, TMEM154, TTN, UNC79

Column: MGG3-10-e1899-s001.xlsx-Arkusz1-Gene
Caption: either direction already in the distance of <0.5 Mb from the causative NHLRC2 variant (**File S2**)  File S2  Click here for additional data file
Genes (7): ADRB1, CASP7, CCDC186, DCLRE1A, NHLRC2, PLEKHS1, TDRD1
